Paper: PMC10008582
Source: Rummagene, which extracts columns of genes from supplementary tables. Genes are given as human symbols even where the study used another organism, and not in the table's order.

Column: 41467_2023_36961_MOESM6_ESM.xlsx-fig4_d-gene
Genes (88): SYNM, MPZL2, SLC45A3, SOX10, HOXB13, KCNMB1, STEAP2, FOXA1, TMPRSS2, PGM5, KLK3, CNN1, KRT5, SYNPO2, CDC42EP5, NGFR, ABCA8, SORBS1, PLA2G2A, AFAP1L2, STEAP1, SORCS1, CRISPLD2, KRT15, MMP7, JPH2, HSPB6, SH3BGR, DLK2, ADIRF, TMEM238, OLFML2A, LMOD1, HSPB8, S100B, TPM2, TP63, TGM4, MCAM, TRIM29, ADAMTS4, NHSL3, CCN1, SCGB1A1, RASL12, KLK2, LGI4, TBX3, KRT13, CDH19, ITGA7, ADAMTS1, TNS4, COL7A1, FLNC, TSPAN1, COL17A1, HPN, PLEKHA4, SBSPON, DES, MPZ, CREB3L4, ALDH1A3, TAGLN, KLK11, DSC3, NPNT, FBXL22, SPON2, SPDEF, PLP1, KLK4, PCP4, SEMA3B, NPY, PPP1R14A, CHRDL1, AZGP1, SMTN, MYLK, AMACR, CREB3L1, MSMB, MLPH, PRIMA1, OR51E2, NKX3-1

Column: 41467_2023_36961_MOESM6_ESM.xlsx-fig4_b-gene
Genes (83): PLXND1, TASOR2, NCOR2, GPR174, TREM2, MYO15B, CD28, SEPTIN2, AQP1, CCL7, FBLN2, CYP27A1, FPR3, EMILIN1, PRLR, CRYBG1, PIM2, KIAA1217, MZB1, LAG3, ELAPOR1, CTHRC1, FCRL5, CRISP3, VAV3, ILRUN, CD163, APLNR, SCGB2A2, CD93, CXCL11, COL12A1, SFRP2, SLC15A3, COL15A1, VWA1, SHANK3, COL6A3, COL1A1, DERL3, ADA2, CYYR1, POU2AF1, AEBP1, LUM, NRP1, COL1A2, ARHGAP45, CXCL10, GZMB, GRHL2, KDR, OAS2, OASL, SLC11A1, COL14A1, COL3A1, SLC39A11, CYP4Z1, CXCL9, ARHGEF15, PLAAT4, CCL8, C1R, IDO1, SCGB1D2, CLDN5, IFIT2, C1QC, COL5A1, TBC1D9, IFIT3, OLR1, AZGP1, AFAP1L1, ADAMTS2, MSR1, CCL5, PECAM1, C1QB, CD8A, CDH5, DPT

Column: 41467_2023_36961_MOESM6_ESM.xlsx-fig3_f-gene
Genes (78): PAH, CALB1, SLC22A1, PRODH, GUCA2B, ATP6V1G3, KCNJ16, CLDN10, FXYD2, SLC12A3, HSD11B2, FOXI1, CLDN8, SLC26A4, NAPSA, TMEM213, KLHL3, SLC6A18, SLC22A7, PGAM2, CLDN19, TMEM52B, SLC22A8, DNASE1, PPP1R1A, TMEM72, WNK4, KCNJ1, SLC4A9, SCNN1B, CWH43, UGT3A1, CLCNKA, SPP2, UMOD, ATP6V1B1, KLK1, DEFB1, HOXD8, AQP6, GSTA2, SLC13A3, EGF, MEP1B, SLC27A2, TMEM229A, CLTRN, CLCNKB, RHBG, SPINK8, GGT1, PVALB, SLC22A13, SLC34A1, SLC5A10, AQP2, SCNN1G, SLC5A2, NCCRP1, UGT3A2, NOX4, SLC17A3, S100G, ATP6V1C2, ALDH1L1, AADAT, RHCG, SLC12A1, PDZK1IP1, MPV17L, MIOX, MEP1A, FXYD4, ATP6V0D2, SOSTDC1, CDH16, GPX6, FBP1

Column: 41467_2023_36961_MOESM6_ESM.xlsx-fig3_g-Unnamed_0
Genes (27): PAH, SLC5A2, TKFC, SPP1, GLYAT, SLC22A1, SLC34A1, SLC22A6, CLTRN, ABCC2, DNASE1, PRODH, MIOX, CYP4B1, FBP1, S100G, SLC13A3, GSTA2, PDZK1, SORD, NOX4, GUCA2B, SLC27A2, SLC13A1, SLC22A8, SPP2, CPN1

Column: 41467_2023_36961_MOESM6_ESM.xlsx-fig6_f-gene
Genes (14): SFTPB, SLC34A2, NKX2-1, BIRC3, SCGB3A2, NAPSA, LPCAT1, MUC1, AHNAK2, CXCL17, C4BPA, SFTA2, SFTPA2, CEACAM6

Column: 41467_2023_36961_MOESM6_ESM.xlsx-supp_fig5_b-gene
Genes (58): SUSD2, SFTPB, COL17A1, SFTPD, S100A2, CEACAM6, MUC4, PEBP4, AGER, ST6GALNAC1, PALM2AKAP2, KRT17, SFTPC, PIGR, SLC34A2, CYP4B1, CHST9, ANOS1, RTKN2, SCEL, DLK2, MUC1, SCGB3A1, KLK11, RBIS, CXCL17, TP63, CCN1, BPIFB1, DAPK2, SFTPA1, NAPSA, SYT8, KRT15, SERPINB3, ATP13A4, CLDN18, KRT5, SCGB3A2, LMO7, SFTA2, SEPTIN2, SCGB1A1, AQP5, PRXL2A, NDNF, LAMA3, ATP12A, CXCL8, LGALS7B, CYP2F1, NKX2-1, LAMP3, SFTPA2, CLIC5, ARHGEF26, AQP4, COL8A1

Column: 41467_2023_36961_MOESM6_ESM.xlsx-supp_fig4_a_a-gene
Genes (74): RTKN2, TNXB, C1R, AGER, COL1A2, TAGLN, IFI30, COL5A1, MNDA, COL14A1, NAPSA, CNN1, LAMP3, ADAMTS1, LMOD1, SFTPD, MUC1, ITGA7, COL3A1, DUOX1, SFTPA2, CRISPLD2, AQP4, RGS5, NPNT, ABCA3, COL5A2, ADAMTS4, AOC3, SLC11A1, SCEL, MYH11, CSF3R, FCN1, TLR2, SERPINA1, CYBB, VCAN, CEACAM6, CLDN18, F13A1, ATP13A4, CLIC5, FBLN2, NOTCH3, SFTPC, ELN, PGC, THBS1, COL1A1, MXRA5, MCAM, MS4A6A, COL6A3, CYP4B1, COL6A1, CD93, SFTPB, FCGR2A, CCL21, IL1R1, SFTPA1, COL12A1, SLC39A8, LUM, LAMA3, PDGFRB, SLC34A2, SCGB3A2, IRAK3, SYNPO2, LRRK2, MRC2, COL15A1

Column: 41467_2023_36961_MOESM6_ESM.xlsx-fig3_h-gene
Genes (19): CFH, C3AR1, CXCL14, C1QA, C1QB, XCL1, CCL8, COL1A2, NCOR2, CCR7, COL1A1, COL15A1, SPP1, C1QC, MS4A7, DPT, TREM2, ARHGAP45, COL12A1

Column: 41467_2023_36961_MOESM6_ESM.xlsx-supp_fig5_c-gene
Genes (301): MUC1, TP63, MORN5, NR4A3, SFTPB, LAMA3, CLEC4E, SH2D1B, SELE, CNN1, RBIS, CD86, NKX2-1, IL1B, TREM1, SEPTIN2, LDLRAD1, SFTPA1, HLA-DQA2, HLA-DMB, TENT5C, TBX1, CPVL, CSF3R, ADRB1, MUSTN1, CFAP144, DYNLRB2, SPACA9, MAMDC2, TNFRSF17, CDC14A, PEBP4, SELP, ADH1B, MMRN1, CD3G, SPON1, SYTL3, CA5B, LTC4S, SFTA2, CA4, SAMD3, SLC34A2, TUBA4B, TCIM, MICOS10, TNFRSF4, CFAP157, COL8A1, ARHGEF26, MFAP4, ALOX5AP, GON7, CCL4L2, FPR2, LAMP3, TNFRSF9, SERPINB3, SCGB3A2, IFI30, PRX, GBP2, CXCL8, C1R, FCGR3B, KLF2, PCNX1, FCN1, CRYBG1, CD3E, SHANK3, PRF1, CD6, PRDM1, LMO7, ADAMTS9, AOC3, HCAR3, CD300E, MS4A2, MYH11, IL7R, NDNF, FCRL5, MEDAG, TPSD1, LGALS7B, PROX1, APOBEC3A, AGER, SOX17, FLT4, KLRB1, CCDC71L, RUNX3, TBC1D4, ATP13A4, EREG, BPIFB1, TNFRSF1B, JSRP1, MUC4, PALM2AKAP2, CLIC5, INMT, FCGR1A, ZC3H12D, G0S2, GZMH, CTLA4, NTS, IFIT2, ST6GALNAC1, MGP, TFPI, FCGR2A, KLRF1, AQP5, BCL11B, CD3D, TFF3, MRC1, CFD, SOX7, MAF, SEPTIN7, CD27, PAXX, S1PR5, CCL21, ANOS1, ITGA8, MYOM2, NAPSA, ZMYND10, ZNF831, CCL4, MNDA, SUSD2, IL2RA, CD40LG, VCAN, BATF, FCER1A, TNXB, CCN1, PRXL2A, PIGR, IGFLR1, TMEM204, CLEC10A, SLC15A3, DAPK2, CIITA, HLA-DQB2, AQP4, HLA-DMA, CFAP73, CLDN18, FAM107A, C2CD4B, ADAMTS4, NIBAN1, CAVIN2, SYT8, IL1R2, GNLY, TIE1, ALOX5, IRF4, DERL3, ELN, SCGB1A1, SLCO2B1, HLA-DQA1, PROK2, PPP1R14A, SPON2, CIMAP1B, TNFSF13, CCDC78, TNFRSF10D, METRNL, CSTA, TPSB2, BTNL9, CD4, DEPP1, FCGR3A, SIGLEC6, VWF, KLRD1, BICDL1, CD69, AREG, CEMIP2, FPR1, APOC2, ABCB1, LRG1, ADIRF, RGS13, IL33R, ZBTB16, CD5, KRT17, SFTPA2, CYP27A1, MYBL1, CAPSL, SOCS1, MS4A6A, SLCO2A1, TNFRSF18, LAYN, LMOD1, GZMB, PLAAT4, CCL14, FOXC1, SFTPD, ICOS, PKHD1L1, ATP12A, HLA-DOA, IL1R1, FKBP11, RESF1, TMEM100, MEI1, RTKN2, SYNPO2, EDN1, AQP9, ABI3BP, LIME1, PTGS2, PRELP, FGFBP2, C3AR1, PLAC9, FCN3, RHOJ, CYP4B1, RIPOR2, SLC18A2, CD1C, TAGLN, S100A12, KRT15, MT1M, S100A2, AQP1, CD93, MSR1, PALMD, CXCR2, SAMSN1, LTBP2, SPAG4, A2M, CSF2RA, CD163, CYP2F1, CALB2, FMO2, FOXP3, CST7, FOLR1, SCGB3A1, CHST9, F2RL3, ARL4C, DNASE1L3, VIPR1, C1S, RAMP3, LUM, COL17A1, SFTPC, SCN7A, TLR4, DLK2, KLK11, ANKRD37, CXCL17, NNMT, CD226, CLDN5, ECSCR, TNFAIP3, LYVE1, SCEL, SLC11A1, CCL17, KRT5, CLEC14A, PLA2G2A, CEACAM6

Column: 41467_2023_36961_MOESM6_ESM.xlsx-supp_fig4_a_b-gene
Genes (68): NPTX2, CHGB, DNAJC12, PTPRN, CELA3B, CFTR, SERPINA1, CHGA, CEACAM6, SCG5, RGS9, DUOX2, IAPP, PNLIP, ELAPOR1, DUOXA2, CPA1, CLPS, SERPINA3, PCSK1, MMP1, SLC30A8, FAP, SST, SCGN, MMP7, MUC1, QPCT, TMOD1, PLA2G1B, LGALS4, OLFM4, PNLIPRP1, ABCC8, SPINK1, CTRC, CPB1, CEL, SLC7A8, ERO1B, CRYBA2, CELA2A, SERPINA5, G6PC2, REG3A, TTR, MUC13, REG1B, REG1A, CRP, GP2, SPP1, ALDH1A1, CELA3A, PRSS1, SLC7A2, RBP4, SCGB2A1, PDK4, PCSK2, AKR1C3, PPY, CPA2, CTRB2, TM4SF4, SCG2, LOXL4, GCG

Column: 41467_2023_36961_MOESM6_ESM.xlsx-supp_fig4_a_c-gene
Genes (57): MLC1, MAP2, KALRN, S100B, ELAVL3, CLDN11, RFX4, MAG, OPALIN, FMN2, PLEKHB1, BAALC, FGF1, PTPRZ1, ABCA8, MOBP, TNR, HEPACAM, GABRB2, DOCK3, CNTN2, NCKAP5, PLEKHH1, ERMN, MBP, SLC1A3, SLC1A2, FAT3, ADGRV1, AQP4, ST18, AK5, GFAP, SCD5, MYRF, LRRC7, BSN, AKAP6, FMNL2, PCDH9, CACNA1E, PLP1, SLC17A7, DTNA, DPYSL5, CHL1, GRIN2A, BCAS1, FAM107A, SATB2, PMP2, TPPP, ABCA2, MOG, RYR2, SV2B, CELSR2

Column: 41467_2023_36961_MOESM6_ESM.xlsx-fig4_f-gene
Genes (82): CD6, KRT15, C1QC, COL5A2, PIGR, TGM4, CCL7, COL1A1, APCDD1, FABP1, EMILIN1, TFF3, APOL2, CYP2S1, DPEP1, PLAAT4, C1QB, GPX2, TREM2, PRAP1, FOXA1, DERL3, JCHAIN, CCL2, MZB1, COL1A2, HSH2D, COL5A1, POU2AF1, NLRC5, SLC15A3, CCL8, CEACAM6, CXCL9, COL12A1, CEMIP, LUM, APOC2, TXNDC5, SFRP2, CDH17, AEBP1, MUC3A, COL3A1, HOXB13, CCL18, POF1B, MSMB, CEACAM5, PHGR1, THY1, CPNE5, TMPRSS2, CCL5, TBX3, MMP7, KLK3, GPNMB, KLK2, ALDH1A3, NCOR2, COL14A1, MXRA5, LGALS4, CXCL10, CDC42EP5, COMP, IFI30, C1R, TMEM238, GZMB, MSR1, CYP27A1, NKX3-1, CD68, TNFRSF17, C3AR1, CXCL11, PLA2G2A, TSPAN1, LIME1, PPP1R1B
